Paper: PMC6088808
Source: Rummagene, which extracts columns of genes from supplementary tables. Genes are given as human symbols even where the study used another organism, and not in the table's order.

Column: v1.xml-Table_2-Unnamed_0
Genes (11): ATM BRCA1 BRCA2 CDK12 CHEK2 MLH1 MSH2 MSH6 PALB2 PMS2 RAD51
